Gene lists read by software from the paper's tables and supplementary files (Rummagene). Names were converted to human gene symbols, whatever the organism studied; row order is not kept.

Genes (7): PAK2 RALA SMAD1 SMAD4 SOX5 SOX6 SOX9
Column: TACS_30_2623320.nxml-Table_2-Targets

Paper: PMC12880507
